Paper: PMC9289536
Source: Rummagene, which extracts columns of genes from supplementary tables. Genes are given as human symbols even where the study used another organism, and not in the table's order.

Column: fcell-10-934571.nxml--Unnamed_0
Caption: (Tissue-Tek® O.C.T. stands for optimal cutting temperature) for sectioning followed by incubation with antibodies (**Table 1**)  Antibodies used in the present investigationMAFASOX2Pan-ActinSLC26A5Collagen IICx26Cx30PeripherinNF-LParvalbuminTUJ-1GRAMD3C14orf180LGR5CHAT
Genes (8): C14orf180, CHAT, GRAMD2B, LGR5, MAFA, NEFL, SLC26A5, SOX2
